Paper: PMC4679652
Source: Rummagene, which extracts columns of genes from supplementary tables. Genes are given as human symbols even where the study used another organism, and not in the table's order.

Column: v1.xml-Table_2-Unnamed_0
Genes (6): BAG6, C6orf47, CLIC1, GPANK1, MSH5, PRB3
